Paper: PMC9354567
Source: Rummagene, which extracts columns of genes from supplementary tables. Genes are given as human symbols even where the study used another organism, and not in the table's order.

Column: v1.xml-Table_1-Gene_human
Genes (5): FMR1, NOBOX, MCM8, FIGLA, POLG
